Paper: PMC12475200 (part 1 of 3)
Gene lists read by software from the paper's tables and supplementary files (Rummagene). Names were converted to human gene symbols, whatever the organism studied; row order is not kept.

Column: 41467_2025_63339_MOESM5_ESM.xlsx-SD4-NAME
Genes (494): ABCB4, ABCB9, ACAP1, ACHE, ACOXL, ACP5, ADAM28, ADAMDEC1, ADRB2, AIF1, AIM2, ALOX15, ALOX5, AMPD1, ANGPT4, ANKRD55, APOBEC3A, APOBEC3F, APOBEC3G, APOL3, APOL6, AQP9, ARHGAP22, ARRB1, ASCL2, ASGR1, ASGR2, ATP8B4, AZU1, BACH2, BANK1, BARX2, BCL11B, BCL2A1, BCL7A, BFSP1, BHLHE41, BIRC3, BLK, BMP2K, BPI, BRAF, BRSK2, BST1, BTNL8, C1orf54, C3AR1, C5AR1, C5AR2, CA8, CAMP, CCDC102B, CCL1, CCL13, CCL17, CCL18, CCL19, CCL20, CCL22, CCL23, CCL4, CCL5, CCL7, CCL8, CCND2, CCR10, CCR2, CCR3, CCR5, CCR6, CCR7, CD160, CD180, CD19, CD1A, CD1B, CD1C, CD1D, CD1E, CD2, CD209, CD22, CD244, CD247, CD27, CD28, CD300A, CD33, CD37, CD38, CD3D, CD3E, CD3G, CD4, CD40, CD40LG, CD5, CD6, CD68, CD69, CD7, CD72, CD79A, CD79B, CD80, CD86, CD8A, CD8B, CD96, CDA, CDC25A, CDH12, CEACAM3, CEACAM8, CEMP1, CETP, CFP, CHI3L1, CHI3L2, CHIT1, CHST15, CHST7, CLC, CLEC10A, CLEC2D, CLEC4A, CLEC5A, CLEC7A, CLIC2, CMA1, CMKLR2, COL8A2, COLQ, CPA3, CR2, CREB5, CRTAM, CSF1, CSF2, CSF3R, CST7, CTLA4, CTSG, CTSW, CXCL10, CXCL11, CXCL13, CXCL3, CXCL5, CXCL9, CXCR1, CXCR2, CXCR5, CXCR6, CYP27A1, CYP27B1, DACH1, DAPK2, DCSTAMP, DEFA4, DENND5B, DGKA, DHRS11, DHX58, DNASE1, DPEP2, DPP4, DSC1, DUSP2, EAF2, EBI3, EFNA5, EGR2, ELANE, EPB41, EPHA1, EPN2, EREG, ETS1, ETV3, FABP6, FAM124B, FAM174B, FASLG, FBXL8, FCER1A, FCER2, FCGR2B, FCGR3B, FCN1, FCRL2, FES, FFAR2, FLT3LG, FLVCR2, FOSB, FOXP3, FPR1, FPR2, FPR3, FRK, FRMD4A, FZD2, GAL3ST4, GALR1, GFI1, GGT5, GJA4, GNG7, GNLY, GPC4, GPR171, GPR18, GPR183, GPR19, GPR25, GPR65, GRAP2, GYPE, GZMA, GZMB, GZMH, GZMK, GZMM, HAL, HCK, HDC, HESX1, HHEX, HIC1, HK3, HLA-DOB, HLA-DQA1, HNMT, HOXA1, HPGDS, HPSE, HRH1, HS3ST3A1, HSPA6, HTR2B, ICA1, ICOS, IDO1, IFI44L, IFNA10, IFNG, IGSF6, IL12B, IL12RB2, IL17A, IL18R1, IL18RAP, IL1A, IL1B, IL21, IL21R, IL26, IL2RA, IL2RB, IL3, IL33R, IL4, IL4R, IL5, IL5RA, IL7, IL7R, IL9, ITK, KCNG1, KCNG2, KIR2DL1, KIR2DL4, KIR2DS4, KIR3DL2, KLRB1, KLRC3, KLRC4, KLRD1, KLRF1, KLRG1, KYNU, LAG3, LAIR2, LAMP3, LAT, LCK, LEF1, LEP, LHCGR, LILRA2, LILRA4, LILRB2, LIME1, LST1, LTA, LTB, LTC4S, LY86, LY9, MAGEA11, MAK, MAN1A1, MANEA, MAP3K13, MAP4K1, MAP4K2, MAP9, MARCO, MAST1, MBL2, MEFV, MGAM, MICAL3, MMP12, MMP25, MMP9, MNDA, MS4A1, MS4A2, MS4A3, MS4A6A, MSC, MXD1, MYB, MZB1, NAALADL1, NCF2, NCOR2, NCR3, NFE2, NIPSNAP3B, NKG7, NLRP3, NMBR, NME8, NOD2, NOX3, NPAS1, NPIPB15, NPL, NR4A3, NTN3, NTRK1, ORC1, OSM, P2RX1, P2RX5, P2RY10, P2RY13, P2RY14, P2RY2, PADI4, PAQR5, PASK, PAX7, PBXIP1, PDCD1, PDCD1LG2, PDE6C, PDK1, PGLYRP1, PI15, PIK3IP1, PKD2L2, PLA1A, PLA2G2D, PLA2G7, PLCH2, PLEKHF1, PLEKHG3, PMCH, PNOC, POU4F2, PPBP, PPFIBP1, PRF1, PRG2, PRMT7, PROC, PRR5L, PSG2, PTGDR, PTGER2, PTGIR, PTPRCAP, PTPRG, PVRIG, QPCT, RAB27B, RAB40C, RALGPS2, RASA3, RASGRP2, RASGRP3, RASSF4, RCAN3, REN, RENBP, REPS2, RGS1, RGS13, RNASE2, RNASE6, RPL10L, RRP12, RRP9, RSAD2, RYR1, S100A12, S1PR2, S1PR5, SAMSN1, SCN9A, SEC31B, SELL, SH2D1A, SIGLEC1, SIRPG, SIT1, SKA1, SKAP1, SLAMF1, SLAMF8, SLC12A1, SLC12A8, SLC15A3, SLC2A6, SLC5A7, SLC7A10, SMPD3, SMPDL3B, SOCS1, SP140, SPAG4, SPIB, SPOCK2, SSX1, ST3GAL6, ST6GALNAC4, ST8SIA1, STAP1, STEAP4, STXBP6, TBX21, TCF7, TCL1A, TEC, TEP1, TGM5, TLR2, TLR7, TLR8, TMEM156, TMEM255A, TNFAIP6, TNFRSF10C, TNFRSF11A, TNFRSF17, TNFRSF4, TNFSF14, TNIP3, TOP6BL, TPSAB1, TRAF4, TRAT1, TREM1, TREM2, TREML2, TRIB2, TRPM6, TSHR, TTC38, TXK, TYR, UBASH3A, UGT1A8, UGT2B17, UPK3A, VILL, VNN1, VNN2, VPREB3, WNT5B, ZAP70, ZBP1, ZBTB10, ZBTB32, ZNF135, ZNF165, ZNF286A, ZNF324, ZNF442

Column: 41467_2025_63339_MOESM5_ESM.xlsx-SD10-Gene
Genes (55): ARID1A, ARID5B, CD19, CHD2, CREBBP, CXCR4, EGR2, EP300, EZH2, FBXW7, FOXC1, GNA13, GNAI2, H1-2, H1-4, H1-5, IKBKB, IRF2BP2, IRF4, IRF8, KMT2D, MCL1, MFHAS1, MPEG1, MTOR, MYD88, NFKBIA, NFKBIE, NOTCH1, NOTCH2, NUP214, OSBPL10, P2RY8, PAX5, PIM1, PRDM1, PTPN6, RIPK1, SGK1, SIN3A, SMARCA4, SOCS1, SPEN, STAT3, STAT6, TBL1XR1, TET2, TFAP4, TNFAIP3, TP53, U2AF1, UBR5, ZC3H12A, ZEB2, ZFP36L1

Column: 41467_2025_63339_MOESM5_ESM.xlsx-SD11-Gene
Genes (941): AACS, AARD, ABCA3, ABHD17A, ABHD17C, ABRACL, ACAP2, ACAP3, ACSS1, ADARB1, ADD2, AGO1, AIM2, AIRIM, AKAP11, AKIP1, ALDOA, AMY2B, ANKRA2, ANKRD37, ANKZF1, ANP32E, AOAH, AP1S2, AP5Z1, APBA1, APOOL, APPBP2, ARHGAP12, ARHGAP22, ARHGAP23, ARHGAP24, ARHGAP4, ARHGDIB, ARHGEF18, ARID5A, ARL16, ARL5A, ARL5B, ASH1L, ATF6B, ATF7IP, ATG16L2, ATMIN, ATP10A, ATP11B, ATP5F1D, ATP5IF1, ATP5MF, ATP5MJ, ATP6V1C1, ATP6V1D, ATP6V1G1, ATPAF2, ATRNL1, AUP1, BCAR3, BCL2L12, BCL6B, BCL7A, BCS1L, BHLHE41, BIN1, BIN2, BLTP2, BMF, BNIP2, BRD10, BRF2, BTAF1, BTF3, BTN2A2, BUB1, BUD31, C11orf98, C12orf75, C18orf54, C1QTNF3, C2orf42, C6orf120, CACFD1, CACNG5, CALM2, CAMK1D, CAPN15, CAPN6, CAPS2, CAPZB, CARD8, CARF, CARNS1, CBR4, CBX3, CCAR2, CCDC82, CCDC88B, CCNC, CCNH, CCNJ, CCNL1, CCNQ, CCT6A, CCT7, CCZ1, CD24, CD52, CD79A, CD81, CD8B, CDC40, CDK1, CDK9, CDKL5, CDKN1B, CDKN2A, CELF1, CENPM, CENPU, CEP295, CEP72, CEP83, CERS4, CES4A, CFAP410, CHAC2, CHLSN, CHTF18, CIAO2B, CISH, CKS1B, CLDN16, CLECL1, CLIC1, CLMB, CLN3, CLNK, CLTB, CLU, CNBD2, CNKSR2, CNN2, CNOT7, CNPY2, CNST, CNTN1, CNTROB, COA4, COG6, COL4A3, COL9A3, COMMD3, COQ10A, COQ2, COQ3, CORO2B, CORO6, COX5A, COX6C, COX7C, COX8A, COXFA4, CREB1, CRIP3, CRTC3, CSNK1D, CSTF3, CTBP1, CUTA, CXCR4, CYCS, CYLD, CYRIB, CYTH1, CZIB, DAD1, DAPP1, DCAF13, DDHD1, DDX21, DDX46, DEAF1, DEF8, DEPDC5, DHFR, DHRS1, DHX15, DHX30, DHX36, DIP2A, DIP2B, DLGAP3, DNAJB12, DNAJC18, DNASE1L3, DNLZ, DNPH1, DPEP2, DPF3, DPM1, DPP8, DRC8, DTX2, DUS1L, DYNC2I2, DYNLL2, DYRK1A, DZIP3, ECT2, EDNRA, EFNA4, EHBP1, EIF1B, EIF2S3, EIF3E, EIF3G, EIF4A3, ELL2, EMD, EME1, EML6, ENTR1, EP300, EP400, EPC2, ERGIC2, ERI3, ERMARD, ESYT1, EXOSC2, EZH2, FAHD2A, FAM114A2, FAM163A, FAM167A, FAM177B, FAM227B, FAM53C, FAM81A, FAM91A1, FANCD2, FASTKD4, FBRSL1, FBXO11, FBXO33, FBXW5, FCAMR, FCER2, FCMR, FCRLB, FDCSP, FDPS, FEZ2, FGD3, FGFR1OP2, FHIP1A, FLT3LG, FOXK1, FOXO4, FOXP1, FUCA1, FXR1, FYTTD1, FZD3, G3BP1, GADD45B, GALNT14, GALNT3, GALT, GARRE1, GEMIN7, GFPT1, GIMAP2, GLS, GMDS, GMEB1, GMIP, GNPTAB, GOLGA1, GPN2, GPR183, GPX4, GRAMD1A, GRB10, GREM1, GSPT1, GTPBP1, GYPC, H1-10, H1-4, H2AC11, H2AC12, H2AC14, H2AC16, H2AC7, H2AC8, H2AZ1, H2AZ2, H2BC12, H2BC15, H2BC5, H2BC9, H3-3A, H3C11, H3C12, H3C2, H4C6, H4C9, HAPSTR1, HCLS1, HDDC2, HELZ2, HERC1, HES6, HEXD, HIGD2A, HIVEP1, HMGN2, HMGXB3, HNRNPA0, HNRNPA3, HNRNPC, HOOK2, HPCAL1, HPCAL4, HPS1, HPS4, HSBP1, HSDL1, IARS2, ICE2, IFI16, IFI44, IFI44L, IFT22, IGFLR1, IGSF8, IK, IKZF2, IKZF3, IL12A, IL15RA, IL4R, IL6, IL9R, IMPA1, INKA2, INO80E, INPP5K, INVS, IPO4, IQCB1, IQCN, IRF3, IRF7, IRF9, ITSN2, JADE2, KAT2B, KCNC3, KCNC4, KCNG1, KCNIP2, KCNJ6, KCNK4, KCTD10, KCTD21, KCTD9, KDM4B, KHDRBS2, KIAA0232, KIAA0753, KIAA1191, KIDINS220, KIF16B, KLHL42, KMT2E, KRABD5, KRR1, L3MBTL4, LAMB2, LAMP5, LAMTOR4, LARP1B, LBH, LFNG, LGALS9, LIF, LILRA4, LILRB1, LIN54, LIPT1, LMAN1, LMAN2, LMBR1, LMF1, LMO4, LPP, LRCH1, LRIG2, LRP2BP, LRRFIP2, LRWD1, LSM14B, LSM7, LSP1, LTAP1, LY86, LYRM2, LYSMD2, MAD1L1, MAMSTR, MAP2K7, MAP4K1, MAPK1IP1L, MAPKAP1, MARK3, MATR3, MAU2, MBD1, MBD2, MBD3, MBD5, MCF2L, MCM4, MCM5, MCM9, MDM4, MED14, MED23, MED26, MED9, METTL1, MEX3B, MFAP3, MFSD1, MFSD12, MFSD6, MGMT, MIF, MIF4GD, MIS18BP1, MKLN1, MLH1, MLKL, MMP17, MPRIP, MRPL14, MRPL27, MRPL50, MRPS10, MRPS23, MRPS5, MSS51, MSTO1, MTA1, MTA3, MTCL2, MTF2, MTFP1, MTG1, MTHFD1L, MTHFD2, MTRR, MX2, MYC, MYCBP2, MYH9, MYO15B, MZT2A, NACC1, NAGK, NALF2, NAPB, NBAS, NBPF1, NBPF9, NCAM2, NCAPG2, NCLN, NDEL1, NDST2, NDUFAB1, NDUFB11, NDUFB4, NDUFV2, NEDD4L, NEDD9, NEIL2, NEMF, NFATC1, NFATC2IP, NFE2L1, NFIA, NFU1, NFYA, NGDN, NHERF1, NIPAL2, NISCH, NME1, NOC4L, NOL9, NONO, NOTCH4, NPIPA2, NPIPB5, NR2C2AP, NR5A2, NRAS, NRDE2, NRM, NSUN3, NT5C3B, NT5DC2, NT5E, NTMT1, NTRK3, NUDT1, NUGGC, NUMB, NUP88, NUP98, OAS1, OGT, OPA1, OR2T10, OR2T11, ORC4, OSBPL10, OVCA2, P2RX1, P2RX5, P2RY14, P4HB, PAK1, PAM16, PAN2, PAPPA, PARG, PARP10, PARP15, PARVG, PC, PCDH17, PCDHGB4, PCMTD1, PDCD10, PDCD6IP, PDPR, PDXP, PEX5, PFDN2, PFN1, PGK1, PGM3, PHACTR1, PHC3, PHF19, PHF21A, PHF5A, PHRF1, PI4KA, PIAS1, PIAS2, PIGBOS1, PIGU, PIP5K1B, PITPNB, PLA2G4B, PLA2G4C, PLAG1, PLD4, PLEK, PLEKHG7, PLEKHH3, PLGLB1, PLPPR2, PLRG1, PLXNA1, PLXNC1, PNKP, POLA1, POLB, POLD1, POLD4, POLE, POLE2, POLL, POLR3E, POLR3H, POMP, POP7, POR, POU2F1, PPAN, PPARA, PPFIBP2, PPM1A, PPM1G, PPP1R9B, PPP4C, PPP4R2, PPP6C, PPP6R1, PPP6R2, PPWD1, PQBP1, PRICKLE3, PRKCZ, PROSER1, PRR12, PRR14, PSD4, PSMB10, PSMB7, PSMB9, PSMD13, PSME4, PTGES3, PTGFR, PTGR1, PTOV1, PTPN14, PTPN6, PTPRS, PUS1, PXK, RAB11B, RAB21, RAB9A, RABEP2, RABGGTA, RABGGTB, RAC2, RAD18, RAD51AP1, RADX, RAF1, RANGAP1, RAPGEF1, RAPGEF3, RASGRF2, RASGRP2, RBCK1, RBM25, RBM27, RBM3, RBM6, RCAN3, RCHY1, REV1, RFTN1, RGPD5, RGS17, RHBDF2, RHOBTB2, RNF111, RNPC3, RO60, ROCK1, RPL10, RPL11, RPL12, RPL13, RPL18A, RPL35, RPL37A, RPL4, RPL41, RPLP2, RPN1, RPP25L, RPS28, RPS6KB1, RPS7, RRP12, RRP1B, RRP7A, RSPRY1, RSRP1, RTF1, RTN4, RUNDC1, RUVBL2, RWDD3, SACS, SAP18, SAT2, SC5D, SCAF11, SCAMP4, SCMH1, SDR39U1, SEC31A, SELL, SEMA4A, SERINC5, SETBP1, SGPP1, SH2B2, SH2D3C, SH3GLB2, SH3YL1, SHOC2, SHOX2, SHPK, SIK1, SIPA1, SIPA1L1, SKA1, SKI, SLC11A2, SLC16A13, SLC16A9, SLC17A5, SLC17A9, SLC22A3, SLC25A11, SLC25A12, SLC25A14, SLC25A19, SLC36A1, SLC36A4, SLC38A11, SLC39A10, SLC6A9, SLC75A1, SLC7A6, SLC7A6OS, SLC7A7, SLF1, SLFN12, SMAD4, SMC1A, SMN1, SNRPA1, SNRPG, SNTA1, SNU13, SNX12, SNX13, SNX16, SNX4, SOCS2, SORL1, SOX9, SP100, SP3, SPNS2, SPPL2B, SRP9, SRSF8, SSRP1, SSTR2, ST13, ST3GAL2, STAG1, STAT3, STAT5B, STAU2, STK11, STK33, STK39, STRADB, SULF2, SUMO3, SVBP, SWT1, SYN3, TAF1C, TAMALIN, TAOK1, TAPBPL, TARDBP, TAS2R4, TBCEL, TBX6, TCAP, TCF20, TELO2, TENT2, TENT4A, TEP1, TESK2, TGS1, THAP5, THOC3, TIMM13, TIMM21, TIMM23B, TKFC, TLE5, TLK1, TM7SF2, TM9SF3, TMC6, TMC8, TMEM106B, TMEM120B, TMEM167A, TMEM167B, TMEM175, TMEM220, TMEM63A, TMEM70, TMOD2, TMSB4X, TNFRSF13B, TNK2, TNRC18, TOMM34, TOMM6, TOP2A, TP53I13, TPCN2, TPD52L1, TPD52L2, TPI1, TPRA1, TPRN, TRAF4, TREML4, TRIB2, TRIM21, TRIM33, TRMT2B, TRMU, TRNT1, TRPV3, TRUB1, TSPAN32, TSPYL1, TTC19, TUBGCP2, TUBGCP3, TUBGCP4, TUT4, UBA3, UBE2B, UBE2D2, UBE2G2, UBE2H, UBE2L6, UBL3, UBTF, UBXN2A, UHMK1, UHRF2, UNKL, UPF2, UQCC5, UQCR10, UQCRC1, UQCRC2, USP10, USP34, USP47, USP49, VAC14, VAMP4, VAV2, VDAC2, VIPAS39, VPREB3, VPS13A, VPS13C, VPS13D, VPS29, VPS8, VRK1, VRK3, WBP2NL, WDFY1, WDHD1, WDR20, WDR4, WDR41, WDR74, WNK2, WNT10A, WNT16, XAF1, XYLT1, XYLT2, YAE1, YEATS2, YTHDF1, ZBED5, ZC3H3, ZC3H4, ZC3H7A, ZC3HC1, ZCCHC3, ZDHHC8, ZFAND6, ZMIZ2, ZMYM2, ZNF12, ZNF155, ZNF165, ZNF195, ZNF226, ZNF230, ZNF234, ZNF319, ZNF333, ZNF335, ZNF346, ZNF394, ZNF420, ZNF441, ZNF451, ZNF460, ZNF471, ZNF492, ZNF506, ZNF513, ZNF543, ZNF546, ZNF572, ZNF586, ZNF598, ZNF655, ZNF664, ZNF675, ZNF696, ZNF7, ZNF706, ZNF75A, ZNF77, ZNF771, ZNF789, ZNF823, ZNF829, ZNF839, ZNRF3, ZRANB2, ZSCAN18, ZSCAN5A, ZXDC, ZZZ3

Column: 41467_2025_63339_MOESM5_ESM.xlsx-SD12-Gene
Genes (347): A3GALT2, ABI1, ACADM, ACER3, ACSL3, ADAM9, ADO, AEBP2, AGFG1, AK9, ALDH6A1, AMD1, APH1B, APOL4, ARF1, ARHGAP26, ARHGAP6, ARHGEF1, ARL6IP5, ARMC8, ASB11, ATL3, ATP2A2, ATP6V0E1, ATXN10, AURKC, AZIN2, BAG4, BBS10, BNIP2, BOLA2, C10orf88, C4orf46, CAMSAP2, CAPZA3, CASP6, CCDC150, CCDC50, CCNG1, CCS, CD151, CD164, CELF1, CEP20, CEP44, CHIC1, CIMIP2A, CLCC1, CLDND1, CLK4, CMPK1, CMTM4, CNOT10, CPB1, CT45A6, CTBS, CYBRD1, CYP4V2, DAAM1, DAZAP2, DCLRE1A, DCTN4, DCUN1D4, DDX60, DDX60L, DERL2, DESI2, DLGAP2, DLST, DPY19L3, DRC7, DSC2, DTD2, DTWD2, E2F1, EED, EHD2, EIF3E, ELF2, EML5, ENY2, EPB41L4A, EPHB4, EPRS1, EPS8, EXOC3L1, FAM135A, FAM217B, FBXL3, FBXO38, FBXO48, FBXO9, FCHO2, FCRL4, FEM1C, FEZF1, FGF5, FILIP1, FKBP1A, FMO5, FOXRED2, FTO, FUT7, G2E3, G3BP1, GABARAPL2, GALNT9, GARIN3, GCC1, GDI2, GFM1, GNA13, GOLGA8S, GP6, GPALPP1, GPHA2, GPR160, GRIN1, GTF2H3, GYG2, GZF1, H2AB3, HBE1, HBG2, HIVEP2, HNRNPA0, HNRNPA1L2, HNRNPC, HNRNPCL2, HOXB2, HSDL2, IDI1, IFNA8, IFT20, IGF2BP3, IGFBP2, IGSF1, ILKAP, IRAK2, ITGB3BP, JAGN1, KHDRBS1, KIF14, KLHDC10, KLHL40, KPNA4, LAMTOR2, LAMTOR3, LCA5, LCN8, LEPROT, LETMD1, LIN7C, LIPG, LMBRD1, LRFN1, LRRC17, LRRC20, LRRC26, LRRC37A3, LRRC59, LSM11, LYPLA1, MAP1LC3C, MAP4K4, MAT2B, METTL15, MFSD8, MGARP, MGAT2, MKLN1, MLLT10, MMD, MMP13, MON2, MPDU1, MPP7, MPZL2, MTNAP1, MYH6, MYLIP, MYZAP, NAA25, NAPA, NCKIPSD, NDUFA5, NDUFAF3, NECAP1, NEURL1, NIP7, NKIRAS2, NPAP1, NR2C1, NREP, NSUN3, NUP155, NYAP1, P2RX2, P2RY13, P3H4, PABIR2, PABPC5, PAQR5, PCBD2, PCDH11Y, PCDHA10, PCNP, PDGFA, PEBP4, PGM2, PGM5, PHETA2, PHF20, PHF6, PHTF2, PHYHD1, PIAS4, PITPNB, PKIA, PKLR, PLGLB2, PLPP6, POLN, PPP2R3C, PRDX3, PRKD2, PRMT3, PSAT1, PTBP3, PTER, PTPRE, PXN, PYROXD1, QDPR, RAB6C, RAI14, RAP1B, RAP2A, RARB, RARS2, RBM42, RFC1, RFC3, RFK, RFTN2, RHOT1, RMDN3, RNF125, RNF145, RPAP2, RTKN2, RTN1, RYBP, SAAL1, SACK1E, SACM1L, SCNN1D, SECISBP2L, SEL1L, SEL1L3, SESN3, SHISA9, SLC10A7, SLC19A2, SLC22A13, SLC22A23, SLC2A10, SLC2A4RG, SLC35F5, SLC38A5, SLC39A9, SLITRK2, SNAPC2, SNURF, SORCS1, SPAG8, SPAST, SPIN2A, SREK1, STX1A, SUCNR1, SUMO1, SUSD4, SUZ12, SYCE1, SYNPR, TAC3, TAS2R42, TBC1D23, TBL2, TCP11L2, TM2D3, TMBIM4, TMEM126A, TMEM126B, TMEM174, TMEM248, TMEM260, TMEM50A, TMEM65, TMSB15B, TMX1, TNFRSF10D, TNFRSF11A, TNK1, TNNC1, TPX2, TRIP13, TRIQK, TRPM4, TRPM6, TSPAN12, TTC23L, TTC9C, TTLL9, TUBB6, TUBG1, TXNDC15, UBE2Q2, UBE2W, UEVLD, VAMP1, VAMP2, VEZT, VMA21, WDR11, ZDHHC11, ZDHHC19, ZDHHC21, ZDHHC7, ZFP1, ZKSCAN8, ZMAT3, ZMYND15, ZNF112, ZNF189, ZNF250, ZNF367, ZNF430, ZNF461, ZNF670, ZNF674, ZNF697, ZNF738, ZPLD1, ZSWIM9, ZXDB

Column: 41467_2025_63339_MOESM5_ESM.xlsx-SD13-Gene
Genes (900): ABCA7, ABCD3, ABCF1, ABCF2, ABI3BP, ACACB, ACAT1, ACAT2, ACHE, ACKR2, ACSS3, ACVRL1, ACYP2, ADAM33, ADAMTS10, ADAMTSL2, ADARB1, ADCY7, ADGRA2, ADGRA3, ADGRF5, ADGRL1, ADH1B, ADRA2A, AGO3, AHCYL2, AHDC1, AHNAK, AKAP10, AKR1B1, ALG3, ALG9, ALS2CL, AMOTL1, AMOTL2, ANAPC11, ANGPT2, ANK2, ANKDD1A, ANKEF1, ANKRD27, ANKRD29, ANKRD40, ANKRD50, ANKRD6, ANO8, AOC3, AP1S3, AP2B1, AP3D1, APLNR, APPL2, APTX, AQP1, ARHGAP20, ARHGAP42, ARHGAP9, ARHGEF17, ARHGEF40, ARIH1, ARL6IP4, ATG13, ATOH8, ATP11A, ATP5PD, B3GLCT, BABAM1, BAHCC1, BBC3, BCAM, BCAR1, BCKDHB, BCL9L, BET1, BICC1, BMI1, BMP4, BRD3, C17orf67, C19orf53, C1QTNF5, C2CD2, C3, C5orf22, C7, C7orf25, C9orf78, CABLES1, CAD, CADM3, CALCRL, CAPN5, CARD11, CARD6, CAV1, CBFA2T2, CBFA2T3, CBLL1, CBX1, CBY1, CCDC102B, CCDC137, CCDC160, CCDC3, CCDC77, CCDC93, CCL14, CCL21, CCN1, CCN2, CD163L1, CD207, CD209, CD34, CD3D, CD8B, CDC42EP3, CDH1, CDK11A, CDON, CEBPZ, CEMIP, CENPL, CEP126, CEP43, CEP83, CERS5, CETN3, CETP, CFDP1, CHAMP1, CHD6, CHIC2, CHPF2, CHRDL1, CIRBP, CLEC14A, CLEC3B, CLEC4C, CLEC4M, CLINT1, CLIP2, CLIP3, CLN3, CLOCK, CLSTN2, CLTA, CLU, CNRIP1, CNTN4, COL15A1, COL18A1, COL26A1, COL4A1, COL4A2, COL4A4, COL4A5, COLEC12, COPS6, COPS8, COQ5, COX17, COX7A1, CPNE8, CRLF3, CRY2, CSF2RA, CSGALNACT1, CSPP1, CSRP2, CTBP2, CTNNAL1, CTNND1, CTSF, CX3CL1, CXCL12, CXCL14, CXCL2, CXXC1, CYP27C1, CYTL1, DAXX, DBI, DBN1, DCAF4, DCAF7, DCBLD2, DCHS1, DCLK1, DDAH2, DDRGK1, DDX20, DDX27, DDX46, DDX49, DDX55, DEF8, DENND2B, DEPTOR, DHRS12, DHRS7, DIO3, DIP2B, DIPK1A, DIPK2B, DNAJC17, DNAJC28, DNASE1L3, DNM1, DOCK9, DOP1A, DPH5, DPP4, DPY19L1, DPY30, DTWD1, DTX1, DUS2, DUSP7, DYNC1I2, DYNC2I1, DYRK4, E2F4, EBAG9, ECSCR, EDNRB, EEF1E1, EFCAB6, EFNB1, EFS, EGFL8, EGFR, EGR1, EHBP1, EHD2, EID2B, EIF2AK2, EIF2D, EIF3C, EIF3J, EIF4A1, ELN, EMCN, EMID1, EMP2, ENPP2, ENPP6, ENTREP1, EPAS1, EPB41L2, EPHX2, EPM2A, ERCC4, ERG, ETS2, EXOC3L4, EXOC6B, EXOSC3, F8, FABP4, FADS3, FAM13C, FAM169A, FAM171B, FAM53C, FARP2, FAU, FBXL7, FBXO31, FCSK, FERMT2, FERRY3, FGD5, FGF7, FGFR1, FILIP1L, FKBP9, FLNB, FLNC, FLRT2, FLT3, FLT3LG, FMOD, FN3KRP, FOS, FOXRED1, FRG1, FRMD4A, FRMD6, FSCN1, FXR2, FZD7, FZD8, GADD45GIP1, GALNT18, GAPT, GAR1, GAS1, GAS6, GATM, GCN1, GFRA1, GGCX, GGPS1, GHRL, GJA1, GKAP1, GLB1, GLI2, GLIS2, GLRX3, GMEB1, GMPR2, GNA14, GNPTG, GOLGA8H, GPA33, GPR176, GPRASP3, GSTA4, GTF2F1, GTF2IRD2B, GTF3C1, GTF3C2, GTF3C4, GUCY1A2, GZMM, H1-10, H4C3, HABP4, HEATR6, HEBP1, HERPUD1, HEYL, HINT1, HIP1R, HMCES, HMGB2, HMGN3, HSF2, HSF2BP, HSP90AB1, HSPB8, HSPG2, ID1, ID4, IDH3B, IDUA, IFT38, IFTAP, IGF1, IGFBP3, IGFBP5, IGFBP7, IKZF2, IL23A, IL27RA, IL3RA, ILF2, ING1, INO80C, INSR, INTS12, INTU, IP6K1, IPO5, IPO8, IQCK, IRF2BPL, ITGA1, ITGA8, IVNS1ABP, JUND, KANK2, KCNK6, KCNT2, KIAA1217, KIAA1755, KIF1C, KIN, KITLG, KL, KLF13, KLF2, KLF3, KLHL11, KLHL18, KLHL23, KLHL29, KLRK1, KRT10, KTI12, L3MBTL3, LAMA3, LAMA4, LAMB2, LAMC1, LAMC2, LAMP3, LAMTOR5, LAPTM4A, LARP4, LARS1, LAYN, LCN10, LDLRAD3, LGI4, LMBR1, LMNTD2, LMO4, LMOD1, LPL, LPXN, LRCH1, LRIG3, LRRC37A, LRRC42, LRRC75A, LSAMP, LSG1, LSM3, LTB, LTBP4, LYRM4, LYSMD2, LYSMD3, MAGEH1, MAGI1, MAGOH, MALSU1, MAP1B, MAP2K1, MAP3K14, MAPDA, MAPK12, MARVELD1, MATN2, MBNL2, MCPH1, MEA1, MED30, MEF2A, MEGF6, MEOX1, MEOX2, MFAP1, MFAP4, MGP, MICALL2, MICU2, MIX23, MMP16, MON1B, MPDZ, MPHOSPH10, MPPE1, MPZL1, MRGPRF, MRPL15, MRPL20, MRPL45, MRPL47, MSC, MSRA, MTCL2, MTMR1, MTRFR, MTSS2, MXRA7, MXRA8, MYBBP1A, MYBPC2, MYH10, MYH11, MYL12B, NAA40, NANS, NAV2, NBPF9, NDRG2, NDUFA8, NDUFAF4, NDUFB2, NDUFS4, NEGR1, NEK6, NELFE, NEURL1B, NFASC, NFIB, NFKB2, NFKBIL1, NHSL1, NINL, NKAP, NLGN2, NMD3, NOB1, NOG, NOP2, NOSIP, NOSTRIN, NOTCH3, NOTCH4, NPHS1, NPM1, NR2F1, NR2F2, NR5A2, NRBP1, NRIP1, NRIP2, NRXN2, NSL1, NTNG1, NTS, NUBP1, NUCKS1, NUCLEOLIN, NUDT16L1, NUP35, NXN, OAT, ODF2, OLFM1, OR4K17, PABPC5, PACC1, PALMD, PAPLN, PARD3B, PBDC1, PCDHB13, PCDHGA9, PCGF2, PCMTD2, PCYOX1, PDE6B, PDGFRB, PDIA4, PDK2, PDK4, PDZRN3, PELO, PELP1, PER3, PES1, PET117, PEX16, PEX19, PGM5, PHACTR4, PHAX, PHF2, PHF23, PICK1, PIEZO1, PINX1, PIP4K2B, PKD1, PLCB3, PLCB4, PLCE1, PLCL1, PLD2, PLD5, PLEKHB1, PLEKHG5, PLIN3, PLOD1, PLSCR4, PLVAP, PLXDC1, PLXNB2, PNO1, POLD3, POLG2, POLR2A, POLR2F, POLR2H, POLR2J, PPFIBP1, PPIAL4G, PPIB, PPIC, PPIL2, PPP1R10, PPP1R12B, PPP1R13L, PRDM15, PRELP, PREX2, PRICKLE1, PRKAB2, PRMT6, PRPF31, PRPF40A, PRPS1, PRRX1, PRSS23, PSMA7, PSMB5, PSMC3IP, PSMD8, PSPH, PTGES, PTK2, PTMA, PTPN21, PTPN6, PTPRF, PTPRG, PTRH1, PUM2, PYGM, PYGO2, RAB13, RAB3GAP2, RAB8B, RABEP1, RAI14, RAI2, RALA, RALGAPA2, RAMP2, RAMP3, RANBP1, RAPGEF5, RARRES2, RASA4, RASL11A, RBBP9, RBFA, RBM22, RBM34, RBM43, RBMS3, RBMX, RBP1, RBP5, RBP7, RBPMS, RCAN1, RCL1, REM1, REXO4, RGL2, RGL3, RGMA, RHEX, RHNO1, RHOB, RIOK1, RIPK1, RMI1, RMND1, RNASE1, RNASE4, RNASEH1, RND3, RNF187, RNF214, RNF8, ROBO1, RPL17, RPL21, RPL23, RPL26, RPL36A, RPL36AL, RPL37A, RPL6, RPLP2, RPS11, RPS17, RPS3, RPS4Y1, RPS6KA4, RRAD, RRAGA, RSL24D1, RTN4IP1, S100A13, S100A16, S1PR1, SAMD1, SAMD4B, SANBR, SAP30BP, SAP30L, SAT2, SAV1, SBF2, SCAMP3, SCUBE2, SCYL3, SDF4, SDHAF3, SEC62, SEC63, SEMA3D, SERF1B, SERPINF1, SETDB2, SFRP1, SGCE, SGF29, SGPL1, SH3D19, SHANK3, SHISA3, SHROOM4, SIGMAR1, SIRAL1, SLC1A2, SLC22A17, SLC22A3, SLC25A11, SLC25A29, SLC26A7, SLC29A1, SLC41A1, SLC6A16, SLC9A8, SLIRP, SLIT3, SMAD1, SMAD9, SMG6, SMOC2, SNAPC4, SNCAIP, SNCG, SNRPA, SNRPD1, SNRPE, SNRPF, SNW1, SNX33, SORBS2, SORL1, SOWAHC, SOX18, SPARCL1, SPDYE1, SPICE1, SPIRE1, SPNS2, SQLE, SSB, ST3GAL4, STAB2, STAG2, STAMBP, STAP2, STK3, STMN1, STRAP, STX1B, STX2, SUGP1, SURF6, SVIL, SYT15, TAGLN, TARDBP, TBC1D12, TBC1D16, TBC1D8, TBX15, TCEA2, TCEA3, TCEAL1, TCEAL8, TCF4, TCHP, TEFM, TEK, TGFB3, TGFBR3, THG1L, THYN1, TIMD4, TIMM21, TINAGL1, TIPE1, TJP1, TLE2, TLE4, TLL1, TLR5, TM9SF1, TMED10, TMED9, TMEM101, TMEM135, TMEM14A, TMEM14C, TMEM150C, TMEM169, TMEM185B, TMEM273, TMEM47, TMEM50B, TMEM97, TNC, TNFAIP1, TNFAIP3, TNFRSF11B, TNFRSF21, TNFSF11, TNS1, TOM1L2, TOMM5, TOP6BL, TP53I11, TPM2, TPPP, TRAF2, TRAP1, TRIM8, TRIOBP, TRIP10, TRIP4, TRIT1, TRMT10A, TRMT13, TRO, TSLIG3A, TSR2, TTC4, TTN, UBALD1, UBIAD1, UBTF, UBXN1, UQCRQ, URM1, USE1, USP13, USP20, USP31, USP40, VASN, VEGFB, VPS72, WDFY3, WDR19, WDR77, WTIP, XKR4, XRCC6, XRRA1, XYLB, YEATS4, YPEL1, ZBED5, ZBED8L, ZBTB12, ZBTB47, ZC3H14, ZCCHC18, ZCCHC3, ZDHHC11B, ZFTA, ZMAT2, ZMPSTE24, ZNF132, ZNF230, ZNF260, ZNF3, ZNF33A, ZNF33B, ZNF385B, ZNF395, ZNF423, ZNF428, ZNF467, ZNF486, ZNF510, ZNF521, ZNF528, ZNF554, ZNF585A, ZNF620, ZNF622, ZNF652, ZNF669, ZNF713, ZNF717, ZNF736, ZNF74, ZNF81, ZNF816, ZNF821, ZNF830, ZNF850, ZNF880, ZNHIT1, ZWINT
